Paper: PMC13808809
Source: Rummagene, which extracts columns of genes from supplementary tables. Genes are given as human symbols even where the study used another organism, and not in the table's order.

Column: v1.xml-Table_2-Mutation
Genes (5): DNMT3A TP53 ASXL1 PPM1D TET2
